Paper: PMC13655079
Source: Rummagene, which extracts columns of genes from supplementary tables. Genes are given as human symbols even where the study used another organism, and not in the table's order.

Column: Table_1.xlsx-suppl_Table_4_Mt_DEG-Supplementary_table_4_Genes_associated_with_mitochondrial_function_significantly_altered_between_AF_and_EU_APOE4_samples
Genes (761): SERAC1 QTRT1 AK3 ADCK1 UQCC1 ELAC2 MTO1 RNASEL DBT ATP5F1A TBK1 CLPB MAPK3 ARPC5 RHOT1 KIF1B IMMP2L HSPA9 GSR NDUFS8 GPD2 PRDX1 HDHD5 ISCA1 PRKACA CYB5R3 NDUFAF2 SLC25A11 SOD1 SLC25A16 MRPS27 NDUFV3 CHCHD3 MTFMT KIFBP MRPL45 COQ8B CYCS PFKP SLC25A42 PPTC7 LYPLAL1 MAOA THEM4 MRPS23 GFM2 MTRFR TXN2 RSAD1 GLRX2 SLC25A29 MTHFD2 NDUFAF1 SPG7 UQCRQ NDUFS4 ULK1 ATP5F1B PFKM OGDHL NFU1 MRPL13 CDK5RAP1 MIPEP LONP1 NRF1 LCLAT1 ITPR1 TBC1D15 OGG1 PMPCB AFG1L MRPL19 USP30 BID ACACA HADH CREB1 FBXL4 SLC25A33 GPAM UQCR10 SUCLG2 GABPA BNIP3L HADHB AK2 NDUFB7 GSTP1 SLC25A44 ATP5F1E MRPL33 HADHA DELE1 D2HGDH ABCB10 BCAT1 UROS PGAM1 LIG1 DNM1L LDHA GPX4 CYB5A TPI1 AASS DAP3 COX6B1 PMAIP1 PRDX3 SATB2 UQCRC2 POLDIP2 ACADSB NDUFA3 SLC25A37 ABHD10 HIBCH COX7B ACAD10 PINK1 TAMM41 NARF AGK UBL5 MRPL41 NDUFV1 COQ2 PDK4 VARS2 MAVS FDPS MRPL48 TFEB NDUFB11 QRSL1 GLUL AKR1B1 NIPSNAP3A NDUFA1 ACSS2 CHCHD1 ATIC PIN4 SLC8B1 ITPR3 FIS1 IMMT SLC29A1 DDAH1 SSBP1 GDAP1 MTFR1L ATP6V1E1 ACOT9 NDUFAF6 NIPSNAP1 BCL2L1 SLC25A4 LIAS OXR1 MCUB DGLUCY MRPL4 PTS UQCRH HMGCL CASP7 LYPLA1 ATP5F1D SIRT2 ACSS3 LARS2 OGDH SLC25A23 SLC2A5 MCUR1 PCCB STARD7 MFN1 ACSS1 SLC25A21 CALCOCO2 MRPL57 BOK TRAK2 RTN4IP1 TIMM23B EIF2AK3 YME1L1 HSCB MTIF2 MITF CLPP MRPS22 COX10 TTC19 CS GLRX5 PRKCE GLDC RPE AK4 NUDT19 CIAO1 DECR1 SLC25A43 GPI HSPA1A COQ6 ARMC10 PCCA CIAPIN1 AUH MRPL20 BCL2L13 COX4I2 IDH1 MAPK1 MRPS12 GATC DHX29 PHYKPL PDSS1 SLC25A3 AIFM1 DLD ALKBH1 SUCLG1 SLC25A26 ATP5ME VDAC1 ACOT7 LRPPRC ME1 MRPL37 BAX NDUFB10 DHTKD1 PGD NMNAT3 SAMM50 ECHS1 SLC25A46 UQCRB TUFM TIMM44 ACSM5 GLUD1 DHX30 MGST1 TAX1BP1 COX11 TMEM143 SLC25A6 PGLS CMC1 LDHB VDAC2 CPT1A HSPD1 APOOL UBA1 NDUFAB1 ATAD1 ATG5 RDH13 NDUFB5 NGB SFXN2 TRAK1 GLS CKMT2 GLS2 PACS2 TMLHE BCAT2 SUGCT AKT1 ACSL3 HAGH BDH1 MRPL1 TCHP MAP1LC3A PPARG OXCT1 NDUFS7 CCDC90B SLIRP NDUFA12 CAT NRDC ACP6 CA5A ATP5MC3 ETNPPL ALDH6A1 NDUFAF3 MIX23 ATP5MC2 MPV17 MTPAP MRRF SLC2A1 PITRM1 DMGDH PKIA TXNRD2 PDSS2 CRLS1 CHDH COX7A2 PDP1 ATP5PD MRPS21 KMO NLN CLPX CA5B OPTN IARS2 NARS2 MRPL18 FDX1 CISD2 FAHD2A TFAM YAP1 SLC25A40 PKM PHF8 CLIC4 COA3 CTSB ADHFE1 NDUFAF8 MTX2 MSRA ALDH1A1 ARPC3 NME4 DNAJC11 NDUFAF7 IDE ACACB RHOT2 COX20 MMS19 MPST TOMM7 TALDO1 NBR1 ATPAF2 MTOR LETMD1 MCCC2 WDR81 NEU4 ME2 GHITM ATP5PB PRELID2 SIRT1 COQ5 GADD45GIP1 POLG MTHFD1L TRNT1 PDK2 L2HGDH TIMM22 PISD HIF1A FPGS PPARGC1A PPM1K AFG3L2 LETM1 SUCLA2 RRAS2 LACTB COX6C GSTA4 MRPS18B ACADM ABAT SQSTM1 ATP5MJ COA6 MRPL16 HK2 MRPL3 DNA2 MFN2 SYBU ACSF2 NSUN2 ABCD3 ATAD3B SFXN5 TOMM70 COQ10B GARS1 TRMT2B COX17 JUN PFKL SDHC MRPS9 CYC1 RMND1 NAXD MICU1 MDH1 SFXN4 LAP3 ACSL5 ESRRA PRELID3A ATP5MG CBR4 PML UQCRC1 NDUFA2 ARNT NSUN3 MRPL44 ALDH5A1 MRPS6 MTCH1 FAM162A COQ9 TKT FARS2 NT5M MCEE LYRM4 PDPR PANK2 ECHDC2 NDUFB2 NDUFS6 ALDH7A1 ECI2 ALDH2 AGPAT5 ABCB7 NDUFS1 APAF1 NSUN4 HIBADH MTERF3 ASS1 USP15 COQ8A GSTZ1 OPA3 TFE3 MRPS34 AIFM3 RPUSD4 CASP8 ACADL NDUFAF4 SLC25A25 MRPL51 NDUFV2 PNPT1 FOXO3 PHB1 NDUFB3 HSDL1 PC IDH3G ABCB8 ACAD9 MGME1 GTPBP10 MRPL28 MAPK8 PRDX5 GCLM AURKAIP1 ACTR2 NDUFA8 MRPL23 CHCHD10 TP53 SUPV3L1 COXFA4 CDS1 AMBRA1 PNKD ECHDC1 TOMM40 MRPL42 MAIP1 ATP5IF1 MRPL10 GAPDH TAFAZZIN GCDH ISCU SLC25A27 TRMT61B MRPL34 NDUFS2 SLC25A12 NDUFB1 COQ7 NUBPL ATP5MK ACSF3 SH3GLB1 ACO2 FASTK SLC25A5 PTRH2 MSRB3 SLC25A19 ABCE1 MPC1 MTIF3 ATP5MC1 SLC44A1 DHFR GSK3B NUBP1 ECH1 HSPA1B SDHAF4 KARS1 RPUSD3 MTG2 CKMT1A MRPL22 ALAS1 ECI1 SLC25A53 MRPS31 ATF4 SBDS AKAP10 GCLC CMPK2 EFHD1 CKMT1B NUDT9 IVD YY1 COX5B CPT1C MPC2 SLC27A1 TRMU TXNRD1 ITPR2 NDUFB4 NDUFA10 NNT MRPS5 SLC25A20 DYNLL1 GATB PDHA1 SIRT5 MCL1 GK SLC25A13 SIRT3 DGUOK MRPL35 CSNK2A1 BCL2 CARS2 MICU3 MRPS30 RPS6KB1 TIMM23 ALDH3A2 MMADHC FUNDC2 TRAP1 ACO1 CHCHD6 PRKN SLC25A24 RIDA MICU2 NDUFB6 TFB1M COX19 MSRB2 ETFA LYRM7 COX7A2L PRELID1 TMEM65 GATM OAT PPARA COX5A DNAJA1 PHB2 SLC25A28 NDUFC1 ACAT2 USP8 NFE2L2 DNAJC15 ACADVL PDHX ETFB PNPLA8 BAD CLYBL NADK2 CMC2 TRIT1 MTRF1L BCL2L11 TIMMDC1 SLC25A41 CASP3 COX4I1 RARS2 NDUFS3 DNAJA3 TOMM20 FOXRED1 MAOB SLC16A7 PARK7 QDPR PACRG ATPAF1 UQCRFS1 ACAT1 NDUFB9 PDK1 GLYATL2 YARS2 CISD1 ACSL1 GOT2 BNIP3 COX7A1 COQ4 HK1 SLC25A32 BCKDHB MTHFD2L UCP2 ANP32A SLC25A39 CPOX TIMM13 TOP3A ACSL6 ALDH1L2 COX7C TCAIM VDAC3 SLC25A18 PDK3 TIMM17A RNF185 MCU XIAP ACSL4 MRPS25 ENO2 MTCH2 ATP5F1C CDS2 MRS2 NIPSNAP2 SLC25A22 MMAB ME3 MRPS26 PMPCA OPA1 MECR ALDH18A1 ETFRF1 MCCC1 LYRM1 GUF1 IDH2 FECH MRPL14 BECN1 PPARGC1B MTERF1 KYAT3 MRPS11 STING1 RPS19 ATP5PF TRMT11 PPA2 APOO SQOR ARG2 RELA DUT ETHE1 TMEM126B TSPO TXN SLC25A48 PSTK POLG2 PGS1 MTX3 PTCD3 SDHA IMMP1L ENO1 TMEM70 GPT2 TOMM34 SDHB NDUFA5 SLC25A36 KDM6B FASTKD1 SP1 SMDT1 KIF5B AGTPBP1 SLC25A1 MTERF4 MFF CHCHD2 AKAP1 SFXN3 NDUFS5 RRM2B CYP27A1 IDH3A DLST ETFDH SLC2A3 CYB5B XPNPEP3 ALDH1L1 COA1 MDH2 SFXN1 DARS2 FAHD2B TST PGK1 MTFR1 UNG BBC3 ARPC5L FKBP8

Column: Table_1.xlsx-suppl_Table_4_Mt_DEG-Unnamed_4
Genes (773): LIAS MICU3 CARS2 NIPSNAP1 YARS2 PKIA SLC25A11 DNA2 HADHB NDUFAF6 NDUFS4 PRDX5 SLC25A32 TFE3 COX10 MAPK1 NDUFB4 ISCU DHX29 PFKL COX7A2 TOP3A PCCA PHB2 MECR TIMM13 TXN2 ATG5 DAP3 MRPL51 NDUFAB1 MFN1 TRIT1 AKR1B1 ETFDH DNAJA3 MT-ND3 GLRX5 ETHE1 LDHB DHTKD1 DNAJC11 GLS PMPCA LONP1 GATC MRPL48 NDUFC1 SOD1 SLC25A43 DARS2 MCL1 TOMM7 ETFA SDHAF4 WDR81 UQCRFS1 NLN UQCRC2 PRELID3A NDUFB3 ATP5MC1 NDUFA8 MRPL19 PDSS1 ATP5MK NDUFS6 TRAP1 SLC25A28 PISD TMEM70 L2HGDH SLC44A1 SLC25A48 ABCB8 MRPL1 ARMC10 ACSL4 ARPC3 GSK3B RHOT1 ATP5IF1 BCL2L1 SDHA RSAD1 VDAC3 MT-ND2 IDE PPARG TXNRD1 CTSB NGB FKBP8 GDAP1 UBA1 SLC2A1 PACS2 BECN1 CA5A COXFA4 TST SUCLG1 NDUFS7 MCUR1 MRPL28 TTC19 MIX23 MRPS23 MCCC1 ACAT2 MRPL45 MRPL18 TRNT1 SFXN5 RARS2 NAXD MRPL13 SFXN3 DNAJC15 ATF4 GLUD1 ECHS1 ACACA SLC25A12 SUPV3L1 SMDT1 GSR MDH1 SLC25A46 MRPS6 LETM1 ACSL1 MDH2 FAM162A GHITM ARPC5L GLDC MTOR HSPD1 COX5A ABCB10 CYP27A1 SLC25A29 BCL2L11 SUGCT MTIF2 SUCLA2 CISD1 PRKACA RPS6KB1 SLC2A3 MT-CO1 UCP2 MTERF4 UROS TAMM41 DHFR ACADM DYNLL1 LYPLAL1 GCLC PKM NSUN3 PGLS DBT CLYBL ATP5MC3 EIF2AK3 MRRF GSTP1 MMS19 HSPA9 TRAK2 HK1 PDPR HDHD5 CA5B PPA2 TBC1D15 MTX3 LYRM7 TOMM20 POLG2 SLC29A1 PSTK ESRRA AFG1L PANK2 AIFM1 KYAT3 KIFBP LARS2 MTCH1 CHCHD2 FASTK MTRF1L NNT ETFRF1 COQ10B CHCHD6 AK2 COQ8A DGUOK FAHD2A BCL2L13 OAT DNM1L SLC8B1 NDUFAF8 OXR1 MRPL37 NARS2 NUDT9 SFXN1 CYCS CASP7 TOMM34 SUCLG2 ALDH5A1 MT-ND1 ABCB7 CLPX COQ5 SLC25A13 TOMM40 ACTR2 SYBU ALDH1A1 PPARA QDPR BAX PDK3 NDUFA5 GATB ATP5PB SBDS DMGDH TIMM23 PCCB BCL2 NT5M CALCOCO2 AGK NME4 GPAM IMMP2L PHB1 MRPL57 NDUFAF7 TIMM17A HMGCL THEM4 MTERF3 IMMP1L USP8 USP15 OXCT1 SLC25A19 ARG2 ADCK1 PMPCB NDUFB5 TRMT61B COA3 LIG1 MRPS11 UNG QTRT1 KIF1B MRPL42 XIAP TCHP NDUFA10 HK2 HSPA1B ATPAF1 GLS2 TBK1 SFXN4 NDUFB9 MCEE COX20 LACTB VDAC2 TRAK1 SH3GLB1 SLC25A53 LYRM4 FDPS RHOT2 SDHC MRPS22 FAHD2B COA6 MPST IVD CLIC4 GCDH CMPK2 LETMD1 MAOA MMADHC ACSS2 TXNRD2 NDUFAF1 SP1 ACADVL HADH ACSM5 CYC1 PDK4 HIBADH COQ9 NRF1 FECH NUBPL GADD45GIP1 CISD2 MT-CO2 COX4I1 ECHDC1 RELA PRELID1 MRPS25 SATB2 TXN MGST1 ACSS1 MTERF1 BDH1 MTFMT NIPSNAP2 PML GLRX2 CDS1 ALDH7A1 MRPS12 FPGS ACP6 APOOL ALKBH1 OPA1 PPARGC1A CHCHD1 AGTPBP1 AK4 ATP5MG TFB1M ITPR1 MRPS26 COQ4 CAT NDUFB10 SDHB BCAT1 SLC25A41 MRPL14 TMEM65 CIAPIN1 TALDO1 CKMT1A SLC25A21 COX5B HADHA ME1 SLC25A3 IDH1 MAVS ABAT OGG1 TKT PPTC7 ANP32A ATP5F1E DNAJA1 TFAM MPC2 SLC25A39 CLPP PRKN RPUSD3 TRMU SSBP1 DLST MICU2 COQ6 MRPL10 PTRH2 ACAD10 MRPS30 ATP5PF ATP5F1A SERAC1 MRPL3 FARS2 MRPL33 COQ8B ACSL6 COX17 DELE1 IDH3G MT-ND4 CRLS1 IDH3A SLC25A5 NDUFV2 LAP3 PRDX1 TP53 MAOB MRPS21 NDUFB2 DGLUCY PHF8 LRPPRC PARK7 BCKDHB POLG SFXN2 LYPLA1 NDUFB6 CHDH CPOX GLYATL2 GSTZ1 NUDT19 D2HGDH COX7A2L MTIF3 ACSL3 TIMM22 MTPAP DECR1 COX7A1 GTPBP10 RDH13 TSPO ME3 DUT NDUFS2 ATIC ACOT9 NSUN2 AKAP1 HSDL1 KDM6B ACADL ECHDC2 FOXRED1 NUBP1 DDAH1 NDUFS3 BBC3 ALDH1L1 MRPS27 TPI1 ALDH2 ATP6V1E1 ME2 COQ2 TFEB SLC16A7 ATP5ME FDX1 ECH1 PMAIP1 SLC25A1 RNASEL DLD RPUSD4 MTCH2 SLC25A44 HIF1A SLC25A26 NDUFA1 SLC25A20 MGME1 NDUFA2 ATP5F1D COQ7 MRPL41 TCAIM MFF MRS2 CHCHD3 NSUN4 SLC25A37 NDUFS1 MTHFD2 PPARGC1B FUNDC2 NDUFS8 IDH2 MT-ND5 GLUL CLPB ETFB LCLAT1 SLIRP PGK1 CKMT2 MTFR1L AMBRA1 NDUFB7 SLC25A42 GFM2 XPNPEP3 MTHFD1L NFE2L2 MTG2 RPS19 RNF185 ENO2 MRPL34 ACO1 AK3 RRAS2 MRPL22 MRPL44 PNPLA8 HAGH COX7C TAX1BP1 PDK1 SLC25A33 SLC25A4 YME1L1 TRMT2B SIRT3 NIPSNAP3A MPV17 HSCB SOD2 GOT2 CDS2 AKAP10 PTCD3 IARS2 CDK5RAP1 NDUFAF2 TIMM44 ACSF2 COX7B ULK1 HIBCH ACACB TIMMDC1 CPT1C MTFR1 GK NDUFV3 COX4I2 PC AIFM3 GPT2 MITF ALAS1 MRPL23 PGAM1 NRDC ECI2 UQCRB MFN2 UQCRQ UQCRC1 USP30 CASP3 MSRB3 COX11 FIS1 BOK CYB5R3 VDAC1 GCLM APOO AUH BAD PNPT1 ATPAF2 MSRB2 TMEM143 ETNPPL MTO1 UQCC1 AASS BNIP3L UQCRH KARS1 SAMM50 MT-ND6 FBXL4 NFU1 OGDH MAIP1 DHX30 IMMT SPG7 SLC25A6 NARF GUF1 MTX2 SLC25A22 ACSF3 CYB5A NDUFB1 PFKM FOXO3 SLC25A36 TMLHE ABCD3 MTRFR NDUFAF3 CIAO1 SLC25A40 MRPL35 PFKP NDUFA12 PACRG PINK1 ATP5MC2 SQSTM1 PPM1K MRPS34 PIN4 CBR4 SLC25A18 ACO2 OGDHL GPI COX6B1 CKMT1B QRSL1 ASS1 PITRM1 CHCHD10 SIRT1 SLC25A27 JUN MAPK8 MT-ATP8 BCAT2 PTS CMC2 POLDIP2 EFHD1 STARD7 ITPR2 AFG3L2 ATP5PD ARNT SLC25A23 ATAD3B COX19 FASTKD1 GPX4 APAF1 MMAB PGD UQCR10 ABHD10 SIRT2 MTHFD2L CSNK2A1 MT-CYB PHYKPL MRPS18B PDHA1 STING1 ACOT7 NADK2 ENO1 SLC25A25 ITPR3 AGPAT5 BID RTN4IP1 NBR1 MRPL16 MRPS31 TIMM23B MICU1 SLC25A16 ATP5F1B GPD2 UBL5 MCCC2 NDUFS5 TRMT11 YAP1 AURKAIP1 CS VARS2 PGS1 TUFM SLC2A5 MCUB MRPL4 RIDA LDHA ACAT1 CCDC90B ABCE1 HSPA1A RMND1 PDP1 COA1 PRKCE CREB1 MRPL20 ATAD1 ADHFE1 RPE CMC1 CYB5B OPA3 MT-CO3 BNIP3 LYRM1 PDSS2 ACAD9 KIF5B CASP8 NDUFV1 MIPEP ISCA1 ALDH6A1 GAPDH CPT1A PDHX MSRA MRPS9 NDUFB11 NMNAT3 MT-ND4L MAP1LC3A TMEM126B ALDH1L2 ELAC2 ARPC5 ACSS3 NEU4 PNKD ACSL5 GSTA4 ACADSB MRPS5 ATP5MJ COX6C ATP5F1C SQOR SLC25A24 MPC1 PRELID2 RRM2B MCU SLC27A1 MAPK3 GATM NDUFAF4 SIRT5 MT-ATP6 NDUFA3 TOMM70 PDK2 KMO OPTN ECI1 PRDX3 GABPA ALDH18A1 ALDH3A2 YY1 AKT1
